Paper: PMC8770632 (part 1 of 2)
Gene lists read by software from the paper's tables and supplementary files (Rummagene). Names were converted to human gene symbols, whatever the organism studied; row order is not kept.

Column: 41540_2021_211_MOESM3_ESM.xlsx-Supplementary_Data_2-external_gene_name; 41540_2021_211_MOESM3_ESM.xlsx-Supplementary_Data_2-ensembl_gene_id
Caption: include mutations, overexpression and CNA in upstream genes as well as amplification of KRAS itself6,23,39–4**1**  Supplementary Data 1-6
Genes (43): ABL1 ABL2 ACVR1 ALK AXL BTK DDR2 EGFR EPHA7 ERBB2 ERBB3 ERBB4 FGFR1 FGFR2 FGFR3 FGFR4 FLT1 FLT3 FLT4 FYN IGF1R INSR JAK1 JAK2 JAK3 KDR KIT KRAS LCK LYN MET MST1R NTRK1 NTRK2 NTRK3 PDGFRA PDGFRB RET ROS1 SRC SYK TYK2 YES1

Column: 41540_2021_211_MOESM3_ESM.xlsx-Supplementary_Data_3_Loboda-ensembl_gene_id; 41540_2021_211_MOESM3_ESM.xlsx-Supplementary_Data_3_Loboda-external_gene_name
Caption: include mutations, overexpression and CNA in upstream genes as well as amplification of KRAS itself6,23,39–4**1**  Supplementary Data 1-6
Genes (146): ABCC5 ACAP2 ADAM8 ADRB2 ANGPTL4 ARMC8 ATPAF1 AUTS2 BMAL2 CALM2 CALU CAPZA1 CCL20 CCSAP CD274 CDCP1 CELSR2 CEP57 CLCF1 COQ7 CSNK1D CXCL1 CXCL2 CXCL3 CXCL5 CXCL8 DENND2C DRD4 DUSP1 DUSP4 DUSP5 DUSP6 EFNB1 EGR1 EHD1 ELK3 ENAH EREG ERP44 FERMT1 FOS FOXQ1 G0S2 GDF15 GLTP GREB1L HBEGF HNRNPU HTATSF1 ID4 IER3 IL13RA2 IL1A IL1B ITGA2 ITPR3 ITSN1 KCNK1 KCNN4 KDM4C KLF5 KLF6 LAMA3 LDLR LHFPL2 LIF MALL MAP1LC3B MAP7D1 MAST4 MIB1 MMP14 MRPS14 MSI1 MSI2 MXD1 MYDGF NAMPT NAV3 NDRG1 NFKBIZ NIPAL1 NT5E NUP133 OGN OXSR1 PARP1 PHLDA1 PHLDA2 PI3 PIAS1 PIK3CD PIM1 PLAUR PNMA2 PPP1R15A PRNP PTGS2 PTHLH PTPRE PTX3 PVR RASL10B RTN3 S100A6 SDC1 SDC4 SEC63 SEMA4B SERPINB1 SERPINB2 SERPINB5 SESN2 SFN SH3GL2 SLC16A3 SLC2A14 SLC2A3 SLC9A1 SMAD9 SPRY4 STARD7 SUGP1 TBC1D24 TFPI2 TGFA TIMP1 TMEFF1 TMEM45B TNFRSF10A TNFRSF10B TNFRSF12A TNS4 TOR1AIP1 TSC22D1 TTC28 TUBA1A UAP1 UPP1 VEGFA ZFP36 ZNF292 ZNF441 ZNF493 ZNF669 ZNF672

Column: 41540_2021_211_MOESM3_ESM.xlsx-Supplementary_Data_3_Singh-ensembl_gene_id
Caption: include mutations, overexpression and CNA in upstream genes as well as amplification of KRAS itself6,23,39–4**1**  Supplementary Data 1-6
Genes (372): ABHD17C ABLIM3 ACOT11 ACP6 ACTA2 ACTR3C ADAM28 ADAM8 ADGRF1 ADGRF4 ADRA2C AGPAT5 AKAP5 ALAD ALDH1A3 ALPK2 AMPD3 ANKRD22 ANKRD28 ANTXR1 ANXA6 APLN AREG ARHGDIB ARHGEF10L ARHGEF3 ARSD ATP2C2 ATP8B1 AZGP1 B3GNT3 B3GNT5 B4GALT6 BCAP29 BMF BMP6 BSPRY BTBD8 C11orf52 C1orf116 C1orf210 C6orf141 CAB39 CAPN8 CCDC88A CD24 CDA CDC50B CDH1 CDH3 CDKN2A CDS1 CEACAM1 CEACAM19 CEACAM5 CEACAM6 CEP170B CGN CGNL1 CHCHD7 CHMP4C CHRFAM7A CHRNA7 CLDN4 CLDN7 CNKSR1 COPZ2 CRYBG1 CSPG5 CST6 CTNND1 CWF19L1 CYB561 DAAM1 DAPP1 DENND2D DENND5A DHRS3 DLG3 DNAJA4 DPP4 DPY19L2 DSC2 DYRK3 DYRK4 EEF2K EEIG1 EFNB2 EGLN3 EHF EID3 ELF1 ELF3 ELL2 EML1 ENTPD3 EPB41L5 EPCAM EPHA1 EPHB3 EPN3 EPOP EPPK1 EPS8L1 ERBB3 ERMP1 ERO1A ERP27 ESRP1 ESRP2 F11R F3 F5 FA2H FAAH2 FAR1 FAXDC2 FBP1 FGF2 FGFBP1 FGFR1 FILIP1L FOXP1 FRK FRMD4B FUCA1 FUT2 FUT3 GABBR1 GALNT3 GBP2 GCHFR GDPD3 GJC1 GNA15 GNAL GRHL2 GRK5 GSN GXYLT2 H1-3 HNRNPA2B1 HNRNPU HOOK1 HOOK2 HPGD HS3ST1 HSPA12A HTRA1 IDS IFIH1 IKBIP IKZF2 IL11RA IL13RA1 IL23A INAVA INPP4B IPO7 IRF6 ITGB6 ITPR2 JUNB JUP KALRN KCNMB4 KCTD15 KDF1 KIAA1217 KIF21B KLF5 KLF7 KRAS KRT7 KRTCAP3 LAD1 LAMA3 LAMC2 LHFPL6 LIX1L LLGL2 LMCD1 LPAR2 LRATD2 LRRC1 LYPD3 MAGEE1 MAGEH1 MAL2 MAOA MAPK13 MARVELD2 MCOLN2 MCTP2 MET MIB1 MISP MOK MPHOSPH9 MPZL2 MPZL3 MRC2 MSRB3 MST1R MSX1 MTUS1 MXD1 MYO18A MYO1D MYZAP NEDD4 NFIC NFIX NHSL3 NIN NR3C2 NRP2 NUDT11 NUDT5 OSTM1 OTUB2 OVOL2 PADI1 PAK1 PARVB PAX6 PCDH1 PCNX4 PDE5A PDLIM3 PDXDC1 PGM2L1 PKIB PLCB4 PLEKHA7 PLEKHG1 PLS1 PMP22 PON3 PPARGC1B PPL PPP1R14C PRKCH PROM2 PRRG4 PRSS16 PRSS22 PRSS8 PSD4 PTBP3 PTK6 RAB11FIP4 RAB17 RAB25 RAC2 RALGPS2 RAPGEF1 RASD1 RASEF RBM47 RECK REPS2 RFLNB RIPK4 RNFT2 ROBO3 ROR1 RPH3AL RPS6KA2 RSAD1 S100A14 S100A16 S100A6 SACK1A SACK1H SAMD9 SATB2 SCAMP2 SCARB2 SCEL SCIN SCNN1A SDR16C5 SEMA4B SERPINA1 SFXN1 SGPP1 SH2D3A SHROOM2 SHROOM3 SLC1A3 SLC26A2 SLC35B4 SLC35G1 SLC37A1 SLC39A14 SLC40A1 SLC41A2 SLC44A2 SLC44A3 SLC47A1 SMARCD3 SMIM14 SNN SORL1 SOX4 SP110 SPATA20 SPINT1 SPINT2 SRGN ST14 ST3GAL3 ST3GAL5 STAP2 STOM STON2 SYDE1 SYK SYNE3 SYNGR1 SYTL5 TACSTD2 TC2N TEAD4 TGFA TJP2 TMC4 TMC5 TMC6 TMEM125 TMEM154 TMEM237 TMEM45B TMEM65 TMEM87B TMPRSS4 TMTC2 TNFRSF21 TNFSF12-TNFSF13 TNFSF13 TRIM7 TRIOBP TRIQK TSC22D3 TSPAN1 TSPAN15 TSPAN4 TTC28 TTC39A TTC7B TTC9 TUB TXNIP UBD USP47 VAMP8 VCAN VEGFA VSIG1 WDHD1 WDR35 WFDC2 WFDC3 YWHAZ ZEB1 ZIC2 ZNF207 ZNF468 ZNF608 ZNF626 ZNRF1

Column: 41540_2021_211_MOESM3_ESM.xlsx-Supplementary_Data_3_Singh-external_gene_name
Caption: include mutations, overexpression and CNA in upstream genes as well as amplification of KRAS itself6,23,39–4**1**  Supplementary Data 1-6
Genes (373): ABHD17C ABLIM3 ACOT11 ACP6 ACTA2 ACTR3C ADAM28 ADAM8 ADGRF1 ADGRF4 ADRA2C AGPAT5 AKAP5 ALAD ALDH1A3 ALPK2 AMPD3 ANKRD22 ANKRD28 ANTXR1 ANXA6 APLN AREG ARHGDIB ARHGEF10L ARHGEF3 ARSD ATP2C2 ATP8B1 AZGP1 B3GNT3 B3GNT5 B4GALT6 BCAP29 BMF BMP6 BSPRY BTBD8 C11orf52 C1orf116 C1orf210 C6orf141 CAB39 CAPN8 CCDC88A CD24 CDA CDC50B CDH1 CDH3 CDKN2A CDS1 CEACAM1 CEACAM19 CEACAM5 CEACAM6 CEP170B CGN CGNL1 CHCHD7 CHMP4C CHRFAM7A CHRNA7 CLDN4 CLDN7 CNKSR1 COPZ2 CRYBG1 CSPG5 CST6 CTNND1 CWF19L1 CYB561 DAAM1 DAPP1 DENND2D DENND5A DHRS3 DLG3 DNAJA4 DPP4 DPY19L2 DSC2 DYRK3 DYRK4 EEF2K EEIG1 EFNB2 EGLN3 EHF EID3 ELF1 ELF3 ELL2 EML1 ENTPD3 EPB41L5 EPCAM EPHA1 EPHB3 EPN3 EPOP EPPK1 EPS8L1 ERBB3 ERMP1 ERO1A ERP27 ESRP1 ESRP2 F11R F3 F5 FA2H FAAH2 FAR1 FAXDC2 FBP1 FGF2 FGFBP1 FGFR1 FILIP1L FOXP1 FRK FRMD4B FUCA1 FUT2 FUT3 GABBR1 GALNT3 GBP2 GCHFR GDPD3 GJC1 GNA15 GNAL GRHL2 GRK5 GSN GXYLT2 H1-3 HNRNPA2B1 HNRNPU HOOK1 HOOK2 HPGD HS3ST1 HSPA12A HTRA1 IDS IFIH1 IKBIP IKZF2 IL11RA IL13RA1 IL23A INAVA INPP4B IPO7 IRF6 ITGB6 ITPR2 JUNB JUP KALRN KCNMB4 KCTD15 KDF1 KIAA1217 KIF21B KLF5 KLF7 KRAS KRT7 KRTCAP3 LAD1 LAMA3 LAMC2 LHFPL6 LIX1L LLGL2 LMCD1 LPAR2 LRATD2 LRRC1 LYPD3 MAGEE1 MAGEH1 MAL2 MAOA MAPK13 MARVELD2 MCOLN2 MCTP2 MET MIB1 MISP MOK MPHOSPH9 MPZL2 MPZL3 MRC2 MSRB3 MST1R MSX1 MTUS1 MXD1 MYO18A MYO1D MYZAP NEDD4 NFIC NFIX NHSL3 NIN NR3C2 NRP2 NUDT11 NUDT5 OSTM1 OTUB2 OVOL2 PADI1 PAK1 PAK6 PARVB PAX6 PCDH1 PCNX4 PDE5A PDLIM3 PDXDC1 PGM2L1 PKIB PLCB4 PLEKHA7 PLEKHG1 PLS1 PMP22 PON3 PPARGC1B PPL PPP1R14C PRKCH PROM2 PRRG4 PRSS16 PRSS22 PRSS8 PSD4 PTBP3 PTK6 RAB11FIP4 RAB17 RAB25 RAC2 RALGPS2 RAPGEF1 RASD1 RASEF RBM47 RECK REPS2 RFLNB RIPK4 RNFT2 ROBO3 ROR1 RPH3AL RPS6KA2 RSAD1 S100A14 S100A16 S100A6 SACK1A SACK1H SAMD9 SATB2 SCAMP2 SCARB2 SCEL SCIN SCNN1A SDR16C5 SEMA4B SERPINA1 SFXN1 SGPP1 SH2D3A SHROOM2 SHROOM3 SLC1A3 SLC26A2 SLC35B4 SLC35G1 SLC37A1 SLC39A14 SLC40A1 SLC41A2 SLC44A2 SLC44A3 SLC47A1 SMARCD3 SMIM14 SNN SORL1 SOX4 SP110 SPATA20 SPINT1 SPINT2 SRGN ST14 ST3GAL3 ST3GAL5 STAP2 STOM STON2 SYDE1 SYK SYNE3 SYNGR1 SYTL5 TACSTD2 TC2N TEAD4 TGFA TJP2 TMC4 TMC5 TMC6 TMEM125 TMEM154 TMEM237 TMEM45B TMEM65 TMEM87B TMPRSS4 TMTC2 TNFRSF21 TNFSF12-TNFSF13 TNFSF13 TRIM7 TRIOBP TRIQK TSC22D3 TSPAN1 TSPAN15 TSPAN4 TTC28 TTC39A TTC7B TTC9 TUB TXNIP UBD USP47 VAMP8 VCAN VEGFA VSIG1 WDHD1 WDR35 WFDC2 WFDC3 YWHAZ ZEB1 ZIC2 ZNF207 ZNF468 ZNF608 ZNF626 ZNRF1

Column: 41540_2021_211_MOESM3_ESM.xlsx-Supplementary_Data_5-ensembl_gene_id
Caption: include mutations, overexpression and CNA in upstream genes as well as amplification of KRAS itself6,23,39–4**1**  Supplementary Data 1-6
Genes (1953): AAAS AAK1 ABCE1 ABI1 ABL1 ACKR3 ACO2 ACP1 ACTG1 ACTL6A ACTN2 ACTN4 ACTR10 ACTR1B ACTR2 ACTR3 ADAM10 ADAR ADCY1 ADCY3 ADCY4 ADCY5 ADCY6 ADCY7 ADCY9 ADORA1 ADRA1B ADRA1D ADRA2A ADRA2C ADRM1 AFP AGA AGT AGTR1 AHCTF1 AHSA1 AHSG AJUBA AKAP9 AKT1 AKT2 AKT3 ALB ANAPC1 ANAPC10 ANAPC11 ANAPC13 ANAPC15 ANAPC16 ANAPC2 ANAPC4 ANAPC5 ANAPC7 ANO6 ANO8 ANXA1 ANXA2 ANXA5 AP1M1 AP1S1 AP2A1 AP2A2 AP2B1 AP2M1 AP2S1 APC APEX1 APLN APLNR APLP2 APOA1 APOA2 APOE APOL1 APOOL APP AQR AR ARCN1 AREL1 ARF1 ARF3 ARF4 ARF5 ARF6 ARFGAP1 ARFGAP2 ARFGEF2 ARHGEF1 ARHGEF7 ARID1A ARIH2 ARPC2 ARPC5 ARRB1 ARRB2 ASAH1 ASB1 ASB12 ASB13 ASB16 ASB2 ASB4 ASB5 ASB6 ASB7 ASB8 ASB9 ASH2L ASPM ATF2 ATF4 ATG3 ATG7 ATIC ATM ATN1 ATP11A ATP11B ATP5F1A ATP5F1B ATP5PB ATP6AP1 ATP6AP2 ATP6V0C ATP6V0D1 ATP6V1D ATP6V1F ATP8B4 ATR AURKA AURKB AXIN1 AXIN2 B9D2 BABAM1 BAD BARD1 BCAR1 BCAS2 BCCIP BCL2L1 BCL2L11 BCL6 BDKRB1 BDKRB2 BDNF BECN1 BET1 BET1L BGLAP BIN1 BIRC2 BIRC3 BIRC5 BMI1 BMP4 BNIP3 BRAF BRCA1 BRCA2 BTBD1 BTBD6 BTRC BUB1 BUB1B BUB3 BUD23 BUD31 C1QBP C3 C3AR1 C5AR1 CACYBP CALCOCO2 CALD1 CALM1 CALM2 CALR CAMK2A CAMK2D CAND1 CANT1 CANX CAP1 CAPZA1 CAPZA2 CAPZB CARM1 CASC3 CASP1 CASP3 CASP8 CAT CAV1 CAV2 CBFB CBL CBX2 CBX6 CBX8 CCAR1 CCDC22 CCK CCL2 CCL20 CCL22 CCL27 CCL28 CCNA1 CCNA2 CCNB1 CCNB2 CCNC CCND1 CCND3 CCNE1 CCNG1 CCNH CCR1 CCR10 CCR4 CCR7 CCRL2 CCT2 CCT4 CCT5 CCT6A CCT6B CCT7 CCT8 CD19 CD276 CD28 CD2AP CD33 CD34 CD36 CD3D CD4 CD40 CD44 CD46 CD47 CD5 CD59 CD63 CD68 CD69 CD80 CD81 CD83 CD86 CD9 CDC16 CDC20 CDC23 CDC25A CDC25B CDC25C CDC26 CDC27 CDC34 CDC37 CDC42 CDC50A CDC5L CDC6 CDC73 CDCA7 CDH1 CDH2 CDK1 CDK2 CDK4 CDK5 CDK7 CDK8 CDKN1A CDKN1B CDKN2A CDKN3 CDT1 CEBPB CENPC CENPE CENPF CENPN CENPO CENPQ CENPS CENPT CENPX CETN2 CFD CFL1 CFLAR CFTR CHD3 CHD4 CHEK1 CHEK2 CHGB CHMP2A CHMP4B CHMP5 CHRDL1 CHRM1 CHRM2 CHRM4 CHUK CISH CKAP4 CKS1B CKS2 CLASP1 CLASP2 CLCN6 CLINT1 CLTA CLTB CLTC CLTCL1 CLU CNIH1 CNKSR2 CNN2 CNR1 COG1 COG2 COG3 COMMD1 COMMD10 COMMD2 COMMD3 COMMD4 COMMD5 COMMD6 COMMD7 COMMD8 COMMD9 COMT COP1 COPA COPB1 COPB2 COPE COPG1 COPS2 COPS3 COPS5 COPS6 COPS7A COPS7B COPS8 COPZ1 COPZ2 CORT COX4I1 CP CPNE3 CPSF1 CPSF3 CPSF6 CREB5 CREBBP CREG1 CRH CRK CRKL CS CSF1 CSF1R CSF2 CSF3 CSF3R CSK CSNK1A1 CSNK1D CST3 CSTB CTBP1 CTNNB1 CTNNBL1 CTSA CTSB CTSC CTSL CTSS CTSZ CTTN CUL1 CUL2 CUL3 CUL4A CUL4B CUL5 CX3CL1 CX3CR1 CXCL1 CXCL10 CXCL11 CXCL12 CXCL16 CXCL2 CXCL3 CXCL5 CXCL6 CXCL8 CXCR2 CXCR4 CXCR6 CYBA CYBB CYCS CYSTM1 DAAM1 DAB2 DBN1 DCAF1 DCTN1 DCTN2 DCTN3 DCTN4 DCTN5 DCUN1D2 DCUN1D4 DCUN1D5 DDB1 DDB2 DDIT3 DDIT4 DDX21 DDX39A DDX41 DDX5 DECR1 DEGS1 DENR DERL1 DERL2 DET1 DGUOK DHX15 DIAPH1 DIAPH3 DKK1 DLD DLG4 DLGAP5 DLST DNAJA2 DNAJA3 DNAJC3 DNAJC5 DNAJC6 DNM1 DNM1L DNM2 DNM3 DNMT3A DOCK4 DRD2 DROSHA DSN1 DTX3L DTYMK DUT DVL1 DVL2 DYNC1H1 DYNC1I1 DYNC1I2 DYNC1LI1 DYNC1LI2 DYNLL1 DYNLRB1 DZIP3 EBNA1BP2 ECH1 ECT2 EDN1 EDNRA EED EEF1A1 EEF1B2 EEF2 EFTUD2 EGF EGFR EGLN3 EGR1 EIF1AX EIF1B EIF2A EIF2S1 EIF2S2 EIF2S3 EIF3B EIF3C EIF3D EIF3E EIF3F EIF3G EIF3H EIF3I EIF3J EIF3L EIF3M EIF4A1 EIF4A2 EIF4E EIF4G1 EIF4G2 EIF4H EIF5 EIF5B ELANE ELAVL1 ELOB ELOC EMG1 ENAH ENG ENO1 EP300 EPAS1 EPHA2 EPHB2 EPN1 EPN2 EPO EPOR EPS15 EPS15L1 ERBB2 ERBB3 ERCC1 ERCC2 ERCC3 ERCC4 EREG ESPL1 ESR1 ESR2 ETF1 ETS1 EXO1 EXOSC1 EXOSC10 EXOSC7 EXOSC8 EZH2 EZR F13A1 F2 F2R F2RL1 F2RL2 FADD FAF2 FAS FAT1 FAU FBXL12 FBXL13 FBXL14 FBXL16 FBXL18 FBXL20 FBXL3 FBXL4 FBXL5 FBXL7 FBXL8 FBXO10 FBXO11 FBXO15 FBXO2 FBXO22 FBXO27 FBXO30 FBXO31 FBXO32 FBXO4 FBXO41 FBXO44 FBXO6 FBXO7 FBXO9 FBXW10 FBXW11 FBXW12 FBXW2 FBXW4 FBXW5 FBXW7 FBXW8 FBXW9 FCF1 FCHO1 FCHO2 FEN1 FERMT3 FGF13 FGF2 FGF21 FGFR1 FGFR2 FGFR3 FGFR4 FGG FH FHL2 FIP1L1 FKBP1A FKBP4 FKBP5 FLNA FLNB FLT1 FLT3 FLT4 FN1 FNBP1 FNBP1L FOLR1 FOS FOXO1 FOXO3 FOXO4 FOXP3 FPR1 FPR3 FRK FRS2 FRS3 FSCN1 FSTL1 FTH1 FTL FUBP1 FUCA2 FUS FXR1 FYN FZD1 FZD4 FZD5 FZR1 G3BP1 G6PD GAB1 GAB2 GABBR2 GADD45A GAK GAL GALR2 GAPDH GART GATA3 GBP3 GCG GCGR GDI2 GGA3 GGH GHDC GIT1 GIT2 GLI3 GLMN GLUD1 GLUL GMPR2 GMPS GNA11 GNA14 GNAI1 GNAI2 GNAI3 GNAO1 GNAQ GNAS GNB1 GNB2 GNB3 GNB4 GNB5 GNG10 GNG11 GNG12 GNG13 GNG2 GNG3 GNG4 GNG5 GNG7 GNGT1 GNGT2 GNL2 GNL3 GNRH1 GNRHR GNS GOLGA2 GOLGB1 GOLM1 GORASP1 GOSR2 GPC1 GPER1 GPR17 GPR183 GPR37 GPR37L1 GPR39 GPR55 GPR84 GPS1 GPSM1 GPSM2 GPSM3 GRB2 GRK2 GRK5 GRM1 GRM8 GRN GSDMD GSK3B GSN GSPT1 GSTK1 GSTM3 GSTP1 GTF2F1 GTF2H1 GTF2H2 GTF2H4 GTF3A GUK1 HACE1 HBS1L HCAR1 HCAR2 HDAC1 HDAC3 HDAC4 HDAC5 HDAC6 HEBP1 HEBP2 HECTD1 HECTD2 HECTD3 HERC2 HERC3 HERC4 HERC5 HERC6 HEXB HGF HGS HIF1A HIF3A HIP1 HIP1R HJURP HK1 HLA-DQA1 HLA-DQB1 HLA-DRB1 HMGB1 HMGN1 HMMR HMOX2 HNF4A HNRNPA1 HNRNPD HNRNPDL HNRNPH1 HNRNPL HNRNPR HRAS HRC HRH1 HRH4 HSF1 HSP90AA1 HSP90AB1 HSP90B1 HSPA1A HSPA2 HSPA4 HSPA5 HSPA8 HSPA9 HSPB1 HTR1D HTR2C HUWE1 ICAM1 ID1 IDH1 IDH2 IDH3G IFNAR1 IFNAR2 IFNGR2 IGF1 IGF2 IGF2R IGFBP3 IGFBP4 IGFBP7 IKBKB IL11 IL11RA IL13RA1 IL15 IL1R1 IL20RA IL21R IL27RA IL6 IL6R IL7R ILK IMP3 IMPDH1 INPPL1 INSR IQGAP1 IRAK1 IRAK2 IRF1 IRF2 IRF3 IRF5 IRS1 IRS2 ITGA1 ITGA2 ITGA2B ITGA3 ITGA6 ITGA7 ITGA9 ITGAE ITGAM ITGAV ITGAX ITGB1 ITGB2 ITGB3 ITGB3BP ITGB4 ITGB5 ITGB7 ITPA ITSN1 ITSN2 JAK1 JAK2 JAK3 JUN JUP KALRN KAT2B KAT5 KBTBD6 KBTBD7 KBTBD8 KCTD6 KDELR1 KDELR2 KDELR3 KDM1A KDM6A KDM6B KDR KEAP1 KIF15 KIF16B KIF18A KIF20A KIF23 KIF26A KIF2C KIF3A KIF3B KIF5B KIFAP3 KIFC2 KIRREL1 KISS1 KIT KLF2 KLF4 KLF5 KLHL12 KLHL2 KLHL20 KLHL21 KLHL22 KLHL25 KLHL3 KLHL42 KLHL5 KLHL9 KNL1 KPNB1 KRAS KRR1 KRT18 KRT19 KRT8 KTN1 KXD1 LAMA1 LAMA3 LAMA5 LAMB1 LAMB2 LAMC1 LAMC2 LAMP1 LAMP2 LAMTOR1 LAMTOR2 LAMTOR3 LAMTOR5 LAP3 LCK LDHA LDHB LDLR LEPR LGALS1 LGALS3 LIF LIG1 LIMD1 LMAN1 LMO7 LNX1 LONRF1 LPAR1 LPAR2 LPAR3 LPAR5 LPAR6 LRP6 LRR1 LRRC41 LRRFIP1 LRRK2 LRSAM1 LSM7 LSM8 LTA4H LTB4R LTB4R2 LTBP1 LTBR LTF LTN1 LYN LYZ M6PR MAD2L1 MAD2L2 MAF1 MAGED2 MAGOH MAGOHB MAMLD1 MAP1LC3B MAP2K1 MAP2K2 MAP3K1 MAP3K7 MAP4K4 MAPK1 MAPK10 MAPK11 MAPK12 MAPK14 MAPK3 MAPK8 MAPK9 MAPRE1 MARK3 MATK MAVS MBTPS1 MCHR1 MCL1 MCM3 MCM4 MCM7 MDC1 MDH2 MDM2 MED26 MED28 MED31 MET MEX3C MFGE8 MFN2 MGRN1 MGST1 MIB2 MIS12 MITF MKKS MKRN1 MLEC MLH1 MMP13 MMP14 MMP2 MMP25 MMP3 MMP9 MMRN1 MNAT1 MND1 MOV10 MPL MPO MPRIP MPV17 MRE11 MRPL11 MRPL13 MRPL15 MRPL16 MRPL2 MRPL24 MRPL27 MRPL32 MRPL36 MRPL49 MRPS10 MRPS11 MRPS12 MRPS15 MRPS2 MRPS5 MRPS7 MRTO4 MSN MT2A MTNR1A MTOR MTREX MXRA8 MYB MYBL2 MYD88 MYH11 MYH9 MYL12A MYL12B MYL6 MYLIP MZT2B NAE1 NAMPT NAPA NAPB NBAS NBN NCAM1 NCAPD2 NCBP1 NCBP2 NCK1 NCOA3 NCOR1 NCOR2 NCSTN NDC80 NDE1 NDUFAB1 NDUFB9 NECAP1 NEDD4 NEDD4L NEDD8 NELFCD NF1 NFE2L2 NFKB1 NFKBIA NGDN NGF NGFR NHP2 NIFK NLRP3 NMB NME7 NMI NMU NOB1 NOD1 NOD2 NOLC1 NOP2 NOP53 NOP56 NOP58 NOS3 NOTCH4 NPB NPC2 NPM1 NPY1R NPY4R NR3C1 NRAS NSA2 NSD2 NSF NSUN2 NT5C2 NT5C3B NT5E NTS NTSR1 NUCB1 NUCLEOLIN NUDC NUDT21 NUF2 NUMA1 NUP107 NUP160 NUP205 NUP210 NUP37 NUP43 NUP54 NUP85 NUP88 NUP93 NUSAP1 OAZ1 OCRL ODC1 OGT OLA1 OPRD1 OPTN ORC5 OS9 OSCAR OSMR OTUB1 OXER1 OXGR1 OXTR P2RX1 P2RY2 P2RY4 P4HB PA2G4 PABPC1 PABPN1 PAF1 PAFAH1B1 PAK1 PAK2 PAPOLA PARK7 PARP1 PCNA PCP2 PCSK9 PDGFA PDGFB PDGFC PDGFD PDGFRA PDGFRB PDHA1 PDIA3 PDIA6 PDPK1 PEBP1 PELP1 PENK PES1 PFDN2 PFDN6 PFKL PFKM PFKP PFN1 PFN2 PGD PGK1 PGRMC1 PHC1 PHC2 PIAS4 PICALM PIH1D1 PIK3C2A PIK3CA PIK3CB PIK3CD PIK3R1 PIK3R2 PIK3R3 PIK3R5 PIP5K1A PIP5K1B PIP5K1C PJA1 PJA2 PKM PKN1 PLAC8 PLAU PLCB1 PLCB2 PLCB3 PLCB4 PLCG1 PLCG2 PLD1 PLK1 PLK2 PLK4 PLOD3 PMCH PML PNRC2 POLA2 POLD1 POLD4 POLE2 POLE3 POLE4 POLK POLR1A POLR2B POLR2C POLR2D POLR2E POLR2F POLR2G POLR2H POLR2I POLR2J POLR2K POLR2L PPARA PPARG PPARGC1A PPIE PPIF PPM1G PPP1CA PPP1CB PPP1CC PPP1R15A PPP2CA PPP2CB PPP2R1A PPP2R1B PPP2R2A PPP2R3A PPP2R5A PPP2R5B PPP2R5C PPP2R5D PPP2R5E PPP4C PQBP1 PRDM1 PRDX1 PRDX2 PRDX6 PRICKLE1 PRKAB2 PRKACA PRKACB PRKAG2 PRKAR1A PRKAR2B PRKCA PRKCD PRKCG PRKCH PRKCQ PRKCZ PRKD1 PRKDC PRKN PRLR PRMT1 PRMT5 PRNP PROC PRPF19 PRSS23 PSAP PSMA1 PSMA2 PSMA3 PSMA4 PSMA5 PSMA6 PSMA7 PSMB1 PSMB10 PSMB2 PSMB4 PSMB5 PSMB6 PSMB7 PSMB8 PSMC1 PSMC2 PSMC3 PSMC4 PSMC5 PSMC6 PSMD1 PSMD10 PSMD11 PSMD12 PSMD13 PSMD14 PSMD2 PSMD3 PSMD4 PSMD5 PSMD6 PSMD7 PSMD8 PSMD9 PSME1 PSME2 PSME3 PSME4 PSMF1 PTAFR PTEN PTGDR2 PTGER3 PTGS2 PTHLH PTK2 PTK2B PTPN1 PTPN11 PTPN2 PTPN6 PTPRC PTTG1 PTX3 PXN QPCT QSOX1 RAB10 RAB11A RAB13 RAB14 RAB1A RAB1B RAB2A RAB5A RAB5B RAB5C RAB7A RAB8A RAC1 RAC2 RAC3 RACGAP1 RACK1 RAD21 RAD23A RAD23B RAF1 RALY RAN RANBP2 RANGAP1 RAP1A RAP1B RAP2C RAPGEF1 RARA RASA1 RB1 RBBP4 RBBP5 RBBP6 RBBP7 RBBP8 RBCK1 RBL1 RBM17 RBM25 RBX1 RCHY1 RCN1 REEP5 REL RELA RELN REPS1 REPS2 RET RFC1 RFC2 RFC3 RFC5 RHEB RHOA RHOB RHOC RILP RINT1 RIPK1 RIPK2 RLIM RNASEH2A RNF111 RNF114 RNF123 RNF126 RNF130 RNF14 RNF144B RNF146 RNF19A RNF19B RNF2 RNF20 RNF213 RNF217 RNF220 RNF25 RNF34 RNF4 RNF40 RNF41 RNF6 RNF7 RNPS1 ROCK1 ROCK2 RPA1 RPA2 RPA3 RPL10A RPL11 RPL12 RPL13 RPL13A RPL14 RPL15 RPL18 RPL19 RPL21 RPL22 RPL22L1 RPL23 RPL23A RPL24 RPL26L1 RPL28 RPL3 RPL30 RPL31 RPL35 RPL36 RPL36AL RPL37 RPL37A RPL38 RPL39 RPL39L RPL3L RPL4 RPL5 RPL7 RPL7A RPL8 RPL9 RPLP0 RPLP1 RPLP2 RPN1 RPN2 RPP38 RPS10 RPS11 RPS12 RPS13 RPS14 RPS15 RPS16 RPS18 RPS19 RPS2 RPS20 RPS21 RPS23 RPS24 RPS26 RPS27A RPS3 RPS3A RPS4X RPS5 RPS6 RPS6KA1 RPS6KA2 RPS6KA5 RPS6KB1 RPS6KB2 RPS8 RPS9 RPSA RPTOR RRAGA RRM2 RRP36 RRP9 RSL1D1 RSL24D1 RUNX2 RUNX3 RUVBL1 RXFP4 S1PR1 S1PR3 S1PR4 S1PR5 SAA1 SAP18 SAR1A SCAMP1 SCARB2 SCCPDH SCD SCFD1 SCP2 SDC1 SDC2 SDC4 SDCBP SDHA SDHB SEC11A SEC11C SEC13 SEC22C SEC23A SEC61A1 SEC61A2 SEC61B SEC61G SEM1 SENP3 SERBP1 SERPINA1 SERPINB3 SERPINB6 SERPINC1 SERPIND1 SERPINF2 SF3A2 SF3B1 SF3B2 SF3B6 SGIP1 SGK1 SGO1 SGO2 SH2B2 SH3GL1 SH3GL2 SH3GL3 SH3KBP1 SH3RF1 SHC1 SHC3 SHC4 SHH SHISA5 SHOC2 SIAH1 SIAH2 SIRT1 SIRT3 SIRT5 SKA1 SKIC8 SKP1 SKP2 SLBP SLC25A5 SLC25A6 SLC2A1 SLC2A5 SLC2A8 SLPI SMAD3 SMAD4 SMARCA4 SMARCA5 SMARCD2 SMARCE1 SMC1A SMC3 SMURF1 SMURF2 SNAI1 SNAP23 SNAP91 SNCA SND1 SNF8 SNRNP40 SNRPA1 SNRPB SNRPB2 SNRPD3 SNRPN SNU13 SNX1 SNX18 SNX5 SOCS1 SOCS2 SOCS3 SOCS5 SOCS6 SOD1 SORT1 SOS2 SOX2 SOX9 SP1 SPAG5 SPARC SPC24 SPCS2 SPCS3 SPDL1 SPI1 SPP1 SPSB1 SPSB2 SPSB4 SPTAN1 SPTBN1 SQSTM1 SRC SREBF1 SRP19 SRP54 SRP68 SRPRB SRRM1 SRSF1 SRSF11 SRSF4 SRSF5 SRSF6 SSR1 SSR3 SSR4 SSTR1 SSTR2 STAG1 STAG2 STAM2 STAT1 STAT2 STAT3 STAT4 STAT5A STAT5B STAT6 STC2 STON2 STT3B STUB1 STX16 STX18 SUCLG1 SUCNR1 SUFU SUGT1 SUMO1 SUMO2 SUMO3 SUN1 SYF2 SYK SYNCRIP SYNJ1 SYNJ2 SYT11 SYT9 TAB2 TAB3 TACR1 TAF10 TAF6 TAS1R1 TAS1R3 TAS2R10 TAS2R13 TAS2R19 TAS2R3 TAS2R46 TAS2R50 TAX1BP1 TBC1D4 TBP TCEA1 TCERG1 TCP1 TEX264 TF TFG TFRC TGFA TGFB1 TGFB3 TGFBR1 TGOLN2 TH THBS1 THOC2 THRA THRAP3 THRB TICAM1 TIMP1 TIMP2 TLE3 TLN1 TLN2 TLR2 TLR3 TLR4 TLR5 TMED10 TMED2 TMED3 TMED7 TMEM132A TMEM63A TNC TNF TNFRSF10B TNFRSF11A TNFRSF12A TNFRSF1A TNFRSF1B TNFSF10 TNK2 TNPO1 TNRC6C TNS1 TOLLIP TOP2A TOP2B TP53 TP53BP1 TPD52 TPM1 TPR TRAF2 TRAF3 TRAF6 TRAF7 TRAM1 TRAPPC3 TRIM11 TRIM2 TRIM21 TRIM24 TRIM25 TRIM28 TRIM3 TRIM32 TRIM33 TRIM35 TRIM36 TRIM37 TRIM39 TRIM4 TRIM41 TRIM69 TRIM71 TRIM9 TRIO TRIP10 TRIP12 TRPM2 TSC1 TSG101 TSPAN14 TUBA1A TUBA4A TUBG1 TXN TYMS U2AF1L4 U2AF2 UBA1 UBA3 UBA5 UBA52 UBA6 UBA7 UBAC1 UBB UBC UBD UBE2A UBE2B UBE2C UBE2D1 UBE2D2 UBE2D3 UBE2D4 UBE2E1 UBE2E2 UBE2E3 UBE2F UBE2G1 UBE2G2 UBE2H UBE2I UBE2J1 UBE2J2 UBE2K UBE2L3 UBE2L6 UBE2M UBE2N UBE2Q1 UBE2Q2 UBE2R2 UBE2S UBE2V2 UBE2W UBE2Z UBE3B UBE3C UBE3D UBE4A UBOX5 UBQLN2 UBR1 UBR2 UBR4 UBR5 UBTF UCHL1 UCHL3 UFL1 UNKL UPF1 UPF3B UQCRC2 USF2 USP10 USP14 USP22 USP7 UTP18 UTP4 VAMP2 VAMP3 VAMP4 VAMP7 VAMP8 VAPA VASP VAT1 VAV1 VAV3 VCAM1 VCL VCP VDAC2 VDAC3 VEGFB VEGFC VEGFD VGF VHL VIM VPS25 VPS28 VPS35 VTI1B VWF WAC WAPL WASL WDR1 WDR46 WDTC1 WFS1 WNT5A WRN WSB1 WTIP WWP1 XAB2 XBP1 XCL1 XIAP XPA XPO1 XRCC5 YBX1 YES1 YKT6 YWHAB YWHAE YWHAG YWHAH YWHAQ YWHAZ YY1 ZMYM2 ZNRF1 ZNRF2 ZRANB2 ZW10 ZWINT ZYX
